Gene lists read by software from the paper's tables and supplementary files (Rummagene). Names were converted to human gene symbols, whatever the organism studied; row order is not kept.

Genes (9): B2M, GAPDH, HMBS, HPRT1, RPL13A, SDHA, TBP, UBC, YWHAZ
Column: gb-2007-8-2-r19.nxml--Gene
Caption: matrix obtained for 85 samples belonging to 5 different human tissue groups [8]. Table **1**  Reference gene expression stability evaluationUBCSDHAHPRT1GAPDHYHWAZB2MYWHAZRPL13ATBPHMBS

Paper: PMC1852402
